Paper: PMC6563600
Gene lists read by software from the paper's tables and supplementary files (Rummagene). Names were converted to human gene symbols, whatever the organism studied; row order is not kept.

Column: FBA2-1-255-s001.docx-0-Gene
Caption: (Bio‐Rad) platform. The primers used to amplify the various genes are listed in Table **S1**  Click here for additional data file
Genes (9): CACNA1C CACNA1D CACNA1F CACNA1S ORAI1 ORAI2 ORAI3 STIM1 STIM2
